Paper: PMC9748700
Gene lists read by software from the paper's tables and supplementary files (Rummagene). Names were converted to human gene symbols, whatever the organism studied; row order is not kept.

Column: fmolb-09-1080161.nxml--Protein
Caption: (residues 24–58 of human Dab2) with a dissociation constant (K D) of ∼30–50 μM (**Table 1**)  Summary of the properties of selected sulfatide-binding proteinsDAB2TLR4-Md-2CD1ACD1A-TCRCD1DCD1D-TCRGLTPCTX
Genes (5): CD1D GLTP CYP27A1 DAB2 CD1A
